Gene lists read by software from the paper's tables and supplementary files (Rummagene). Names were converted to human gene symbols, whatever the organism studied; row order is not kept.

Genes (17): ATOX1, B2M, COL28A1, CST3, CTSV, EFNA4, FABP3, FGF20, FGF9, KAZALD1, NPIPB3, NPPB, PTGDS, PTH, SPOCK2, TNFRSF1A, TPPP3
Column: v1.xml-Table_1-Gene

Paper: PMC12376195
